Paper: PMC8822594
Source: Rummagene, which extracts columns of genes from supplementary tables. Genes are given as human symbols even where the study used another organism, and not in the table's order.

Column: CAC2-42-117.nxml--RBP
Caption: target [115]. lncRNA arf GAP with GTP‐binding protein‐like domain, ankyrin repeat and PH domain **2**  The list of lncRNA‐RBP interaction network in cancer metastasis and drug resistanceCBPhnRNP‐LEZH2UCHL5NF90ZEB1SRSF6PTBP1ERAUF1NF‐κBWDR5
Genes (8): WDR5 ILF3 ZEB1 EZH2 SRSF6 PTBP1 HNRNPD UCHL5
